Source: Rummagene, which extracts columns of genes from supplementary tables. Genes are given as human symbols even where the study used another organism, and not in the table's order.

Genes (12): CASP3, ATF3, H2BC21, AKT1, USP22, ATF4, MAPK3, ERBB2, HSPA8, HSPA5, PCNA, GAPDH
Column: 41388_2021_1814_MOESM1_ESM.docx-2-Unnamed_0
Caption: were retrieved from TCGA-BRCA (xenabrowser.net) and KM-plotter. Log-rank test. Used parameters are provided in **Supplementary Material and Methods**  Supplemental data

Genes (8): BCL10, PPP1R15A, HSPA5, CREB5, RPLP0, PPP2R5B, USP22, ATF3
Column: 41388_2021_1814_MOESM1_ESM.docx-4-Gene_name
Caption: were retrieved from TCGA-BRCA (xenabrowser.net) and KM-plotter. Log-rank test. Used parameters are provided in **Supplementary Material and Methods**  Supplemental data

Paper: PMC8195738
